Source: Rummagene, which extracts columns of genes from supplementary tables. Genes are given as human symbols even where the study used another organism, and not in the table's order.

Genes (69): AP2S1 APAF1 ATP5MC1 ATP5MC2 ATP6V1A BAX CALM1 CCL5 CLTC COX17 COX4I1 COX7B COXFA4 DCTN4 ERN1 FYN GSK3B HDAC2 IL6 IRAK2 JUN LHPP MAP2K1 MAP2K2 MAP3K1 NDUFA11 NDUFA3 NDUFA9 NDUFB10 NDUFB2 NDUFB7 NDUFB8 NDUFS7 NDUFV1 NFKB1 NFKBIA NFKBIE PLCB2 PLCG1 POLR2A POLR2B POLR2J2 PPA1 PPP1CA PPP1CB PPP1R12A PPP3R1 PRKCA RAF1 RHOA RIPK2 RPS6KA4 SDHB SDHC SNAP23 SOD2 STX10 STX11 TNF TNFRSF1A UBB UBE2J1 UBE2L3 UBE2L6 UQCRC2 VAMP2 VAMP3 VAMP5 VTI1B
Column: 1743-422X-9-308.nxml--GENE_SYMBOL
Caption: the neurodegenerative disease-related pathways, cell subset tagging was carried out using immunological genome website [**1**]  Gene expression in diverse blood leukocytes using cell taggingAP2S1APAF1ATP5G1ATP5G2ATP6V1ABAXCALM1CCL5CHPCLTCCOX17COX4I1COX7BDCTN4ERN1FYNGSK3BHDAC2IL1-alphaIL1-betaIL6IRAK2JUNLHPPMAP2K1MAP2K2MAP3K1NDUFA11NDUFA3NDUFA4NDUFA9NDUFB10NDUFB2NDUFB7NDUFB8NDUFS7NDUFV1NFKB1NFKBIANFKBIEPLCB2PLCG1POLR2APOLR2BPOLR2J2PPA1PPP1CAPPP1CBPPP1R12APPP3R1PRKCARAF1RHOARIPK2RPS6KA4SDHBSDHCSNAP23SOD2STX10STX11TNFTNFRSF1AUBBUBE2J1UBE2L3UBE2L6UQCRC2VAMP2VAMP3VAMP5VTI1B

Genes (1040): ABCF1 ACIN1 ACKR3 ACSL1 ACSL4 ACTA2 ACTR2 ACTR3 ADA ADAP1 ADAP2 ADCY7 ADD3 ADRM1 ADSL AEN AFF4 AHCYL1 AHNAK AIP AK3 AKAP17A AKNA ALDOA ALYREF AMY1C AMZ2 ANKRD10 ANO6 ANP32A ANXA2 ANXA5 AP2S1 APAF1 APEX1 API5 APOL3 APRT ARFGEF1 ARGLU1 ARHGAP21 ARHGAP9 ARL4C ARL8B ARMC1 ARPC1B ARPC3 ARPC5 ARPC5L ARPP19 ARRB2 ARRDC3 ASCC2 ASPSCR1 ATF3 ATG14 ATG4B ATOSB ATOX1 ATP11B ATP13A1 ATP1B3 ATP5MC1 ATP5MC2 ATP6AP2 ATP6V1A AURKAIP1 B2M BATF BATF3 BAX BCAS4 BCKDHA BCL11A BCL2A1 BCL2L13 BHLHE40 BIN1 BLVRB BLZF1 BNIP3L BOP1 BRMS1 BTBD1 BTG1 BTN2A1 BUD23 C2CD5 C5AR1 CAB39 CALHM6 CALM2 CAMLG CAMP CAPZA1 CARM1 CAST CASZ1 CBL CBX4 CBX7 CCBE1 CCDC12 CCDC92 CCL2 CCL20 CCL3 CCL3L1 CCL3L3 CCL4L1 CCL4L2 CCL5 CCL8 CCNG1 CCNG2 CCNK CCT2 CD164 CD19 CD1D CD2BP2 CD38 CD3G CD4 CD46 CD48 CD52 CD55 CD74 CD81 CD83 CD96 CDC20 CDC25B CDC37 CDC40 CDC42SE1 CDC5L CDK10 CDKN1A CEACAM8 CEBPA CERK CETN2 CFD CHD1 CHPT1 CIB1 CIRSR CITED2 CKLF CKS1B CLC CLDND2 CLTC CMIP CMKLR2 CMPK1 CNBP CNEP1R1 CNIH4 CNOT8 CNOT9 COMMD1 COPA COQ8A COX17 COX4I1 COX7B COXFA4 CRTC2 CSAD CSNK1G2 CSNK2B CSRNP1 CST7 CTCFL CTDSP1 CTDSP2 CTSO CTSS CTSZ CUTA CUX1 CWC15 CXCL10 CXCL2 CXCL8 CXXC1 CYBB CYP1B1 CYP51A1 CYRIB CYTH1 CYTIP DAD1 DAGLB DAPK1 DAPP1 DBNL DCAKD DCTN4 DDX1 DDX17 DEDD2 DEFA1 DEFA1B DEFA3 DEFA4 DEK DENND10 DENND6A DGCR6 DHRS7 DHX15 DHX58 DIAPH1 DLD DMC1 DMTF1 DNAAF1 DNAJA1 DNAJC8 DNTTIP1 DOCK11 DOCK8 DPEP2 DPP7 DPYD DR1 DTWD2 DUSP2 DUSP5 DUSP6 DYNC1LI2 E4F1 EAF1 EBNA1BP2 EBPL ECH1 EDC4 EDF1 EEF1A1 EEF1D EEIG2 EGLN2 EHD1 EHD4 EIF3A EIF3D EIF3I EIF4A2 EIF4G2 EIF6 ELOA EMC4 EML3 EML4 EOMES ERN1 ERP29 ETFB ETS1 ETS2 ETV3 ETV6 EVI2A EXOSC1 EXOSC10 EZR F11R F13A1 F2R FAF2 FAM120A FAM50A FAM8A1 FCGR3B FEM1A FFAR2 FGD2 FGFBP2 FGFR1OP2 FGR FIBP FKBP11 FKTN FLI1 FOSB FOXC1 FOXJ3 FOXN3 FOXO4 FPR2 FRG1 FSCN1 FTH1 FTL FYB1 FYN GAK GALK1 GAR1 GATAD2B GBP2 GBP5 GCA GCH1 GCN1 GDI2 GEMIN4 GFI1 GIMAP1 GIMAP2 GLRX GLYR1 GMDS GMFG GNA13 GNAI2 GNL3L GOLGB1 GOLPH3 GOLT1B GPI GPN2 GPR132 GPR137 GPR18 GPR183 GPR65 GPSM3 GSDMD GSK3B GSTCD GTF2A2 GTF2E2 GTF3A GTPBP4 GTPBP6 GZMH GZMK GZMM H1-10 H2AC18 H2AC20 H2AC25 H4C3 HACD4 HADHA HADHB HCFC1 HCST HDAC2 HDAC4 HDC HEATR1 HEBP1 HEBP2 HECA HELZ HELZ2 HERC5 HES4 HHEX HIGD2A HK2 HLA-DMA HLA-DQA1 HLA-DQB1 HLA-E HLA-F HLA-G HMGB1 HMGB2 HMGN2 HMOX1 HNRNPA3 HNRNPC HNRNPD HNRNPH1 HNRNPH3 HOXA5 HTR2A IARS2 ICOS ID1 ID2 IDH2 IDI1 IER3 IER3IP1 IFI6 IFIT1 IFIT2 IFIT3 IFITM1 IFNG IFT38 IGLL1 IKZF1 IL10 IL12RB1 IL17RA IL18 IL18RAP IL1A IL1B IL1RN IL6 IMMT IMP3 IMP4 INPP5D INSIG1 INTS12 INTS8 IPCEF1 IQGAP1 IRAK2 IRF1 IRF7 ISG15 ISG20 ITGAE ITGAM ITM2A ITM2C ITPRIPL2 JAZF1 JMJD8 JUN KANSL1 KAT6A KBTBD11 KCNJ2 KDM3A KDM3B KHDC4 KHDRBS1 KLF6 KLHDC2 KLHL2 KLHL24 KLHL36 KPNB1 KRTCAP2 KTN1 LAG3 LAIR1 LAMTOR2 LAPTM4A LAPTM5 LCN2 LDHB LDLR LEP LGALS3 LHPP LILRA5 LILRB2 LIME1 LMBRD1 LMNB1 LMNB2 LMO2 LPAR2 LRP10 LRRC32 LSM1 LSM4 LTA LUC7L3 LYRM1 LYZ MAD2L2 MAF MAGOH MAN2A2 MAN2B2 MANBA MANF MAP2K1 MAP2K2 MAP3K1 MAP3K2 MAP3K8 MAPK8IP3 MARCKS MATK MBNL1 MBOAT7 MCM8 MCTS1 MDC1 MDH2 MED1 MED10 MFNG MID1IP1 MKLN1 MNT MR1 MRFAP1 MRPL14 MRPL15 MRPL16 MRPL23 MRPL32 MRPL37 MRPL54 MRPS24 MSC MSRB2 MT1A MT1F MT1X MT2A MTA1 MTDH MTF2 MTMR3 MTMR4 MTMR6 MTPN MX1 MYBPC3 MYH9 MYL6 MYL6B NAA50 NACA NAP1L1 NARS1 NAXE NBPF10 NBPF14 NBPF20 NBPF3 NCF1 NCF2 NCK2 NCOA6 NCOA7 NDST2 NDUFA11 NDUFA13 NDUFA3 NDUFA9 NDUFAF7 NDUFB10 NDUFB11 NDUFB2 NDUFB7 NDUFB8 NDUFS7 NDUFV1 NEDD8 NELFE NENF NEU4 NFKB1 NFKBIA NFKBIE NFKBIZ NFS1 NGLY1 NGRN NIBAN2 NINJ1 NINJ2 NIPSNAP2 NKG7 NKTR NLRP3 NMD3 NME1 NOCT NOP58 NPTN NRGN NRIP3 NSUN2 NT5C NT5C2 NTRK1 NUCB1 NUCLEOLIN NUMB NUP205 NUP37 NXT1 OASL OAZ1 OCIAD1 ODC1 OGA OGT OSBPL2 OSBPL8 P2RX1 P2RX4 P4HA1 PABPC1 PAFAH1B1 PAFAH1B3 PAN3 PAPOLA PCBP1 PCBP2 PCF11 PDCD7 PDE4B PDHA1 PDP1 PEBP1 PECAM1 PELI2 PFDN5 PGS1 PHACTR1 PHGDH PHIP PIAS1 PICALM PIK3AP1 PIM1 PIM2 PIP4K2B PJA2 PKN2 PLA1A PLAAT3 PLAAT4 PLAUR PLCB2 PLCG1 PLEKHB2 PLIN5 PLSCR3 PMPCB PNN PNPLA2 POC1B POLR1D POLR2A POLR2B POLR2J3 POTEM PPA1 PPBP PPCS PPP1CA PPP1CB PPP1R12A PPP1R15A PPP1R18 PPP3R1 PPP4R1 PPP4R3B PPP6C PPT1 PRAM1 PRDM1 PRDX2 PRDX4 PRDX5 PRELID1 PREX1 PRKAA1 PRKAR1A PRKCA PSAP PSIP1 PSMA3 PSMA4 PSMA6 PSMB2 PSMB3 PSMB6 PSMB7 PSMB9 PSMC1 PSMC5 PSMD12 PSMD4 PSTPIP2 PTBP2 PTBP3 PTGDS PTGES3 PTGS2 PTMA PTPN12 PTPRE PTTG1 PUF60 PUM1 PURB PUS1 PXN PYGL RAB11FIP1 RAB29 RAB2A RAB33B RAB8A RAB8B RAD21 RAF1 RALB RALGDS RALY RAP1GAP2 RAPGEF6 RARS1 RASGRP1 RASSF2 RASSF5 RBBP7 RBM23 RBM25 RBM26 RBM33 RBM34 RBM39 RBM5 RBM6 RBX1 RDH11 RGL1 RGS2 RHOA RHOB RHOC RIN2 RIPK2 RLF RNASEH2B RNF114 RNF125 RNF130 RNF145 RNF149 RNF166 RNF44 RP9 RPL12 RPL13 RPL13A RPL14 RPL18A RPL23 RPL3 RPL31 RPL32 RPL35 RPL37A RPL41 RPL5 RPL6 RPL7 RPL7A RPLP0 RPLP1 RPN2 RPP21 RPS10 RPS13 RPS18 RPS19 RPS20 RPS24 RPS25 RPS27 RPS28 RPS3 RPS3A RPS4Y2 RPS6KA4 RPS6KB2 RPS7 RPS9 RPSA RPUSD2 RSL1D1 RSPRY1 RSRC2 RTN4 RXRA RYBP S100A11 S100A12 S100A4 S100A6 SACM1L SAFB2 SAMD9 SAMM50 SAP30L SAR1A SARAF SAT2 SBDS SCFD1 SCO2 SDF2L1 SDHB SDHC SENP7 SERINC1 SERP1 SERPINB6 SERPINB8 SERPINB9 SET SF3B4 SFSWAP SH3GLB2 SH3YL1 SHMT2 SHOC2 SHTN1 SIK3 SIL1 SIRT1 SIVA1 SLAMF1 SLBP SLC15A3 SLC16A12 SLC25A39 SLC25A42 SLC25A44 SLC25A51 SLC2A6 SLC31A2 SLC35E1 SLC38A2 SLC43A2 SLC49A4 SLC50A1 SLC66A2 SLC66A3 SLC75A1 SLC7A5 SMAD3 SMAD4 SNAP23 SNAPC4 SNRNP35 SNRPB SNRPD2 SNRPF SNURF SNW1 SNX10 SOCS3 SOD2 SP4 SPCS2 SPEN SPI1 SPTLC1 SQLE SRC SREK1 SRF SRPRB SRRT SRSF11 SRSF4 SRSF5 SS18L2 SSU72 ST3GAL2 STIM1 STK26 STK4 STOM STOML2 STRAP STX10 STX11 SUCLG2 SULF2 SULT1A1 SUMF2 SUMO2 SYAP1 TACC3 TACO1 TAF15 TAF1D TAF9 TAGAP TAP1 TARS1 TBC1D2B TCAF1 TCN1 TCP1 TENT5C TGFBR2 THAP11 THOC1 THUMPD1 TICAM1 TIMP2 TLR1 TLR7 TLR8 TM9SF2 TM9SF3 TM9SF4 TMBIM1 TMED2 TMED3 TMED4 TMEM131 TMEM147 TMEM14B TMEM154 TMEM160 TMEM167A TMEM205 TMSB4X TMT1A TNF TNFAIP2 TNFAIP6 TNFAIP8 TNFRSF13B TNFRSF14 TNFRSF17 TNFRSF1A TNFRSF1B TNFRSF4 TOMM5 TOPBP1 TPMT TPP1 TRA2A TRAF3IP2 TRAPPC2L TRAPPC4 TRIM38 TRIP10 TRIP12 TRIT1 TRMT112 TSC22D2 TSEN34 TSPAN14 TSPAN17 TSPAN32 TTYH3 TUBA1C TUBA4A TUG1 TXNDC5 TXNIP TXNL1 TYMS UBA3 UBA52 UBA6 UBB UBC UBE2F UBE2J1 UBE2L3 UBE2L6 UBE4A UBE4B UBL5 UBLCP1 UBQLN2 UFC1 UPB1 UPP1 UQCRC2 UROS USP49 USP8 USPL1 UTP6 UXT VAMP2 VAMP3 VAMP5 VARS2 VCAN VCF1 VNN2 VOPP1 VPS16 VPS26A VPS4B VTI1B WAPL WASHC4 WDR26 WDR54 WIPF1 WSB1 WSB2 XPNPEP3 XPO6 XRCC5 YBX1 YES1 YIPF3 YJU2B YPEL3 YY1 ZBTB11 ZBTB44 ZC3H12A ZC3H15 ZDHHC17 ZDHHC7 ZFP36L1 ZFP36L2 ZFR ZNF101 ZNF106 ZNF263 ZNF362 ZNF428 ZNF430 ZNF486 ZNF557 ZNF672 ZNF746 ZNF786 ZNHIT1 ZP3 ZRANB2 ZYX
Column: 1743-422X-9-308-S1.csv--Additional_file_1_Significantly_differentially_expressed_gene_between_the_PBMCs_from_healthy_controls_and_HIV-infected_patients
Caption: Transcriptomic profiling of PBMCs revealed **1**  Additional file 1Significantly differentially expressed gene between the PBMCs from healthy controls and HIV-infected patients  Click here for file

Paper: PMC3546955
